Source: Rummagene, which extracts columns of genes from supplementary tables. Genes are given as human symbols even where the study used another organism, and not in the table's order.

Genes (15): NFATC1 HIF1A NFKB1 CCR1 FASLG CCL24 HNF4A CCR2 CCL2 CCL13 CCL11 ATF4 CCL16 FOXG1 CCL20
Column: 11671_2025_Article_4257.nxml-Table_1-Upregulated_gene

Paper: PMC12089583
